Paper: PMC11385326 (part 1 of 2)
Gene lists read by software from the paper's tables and supplementary files (Rummagene). Names were converted to human gene symbols, whatever the organism studied; row order is not kept.

Column: joces-137-261952-TableS2.xlsx-Tabelle1-Gene_names
Genes (103): SULF2 RABEP1 AP3S1 ARFIP1 RALGAPB COG1 AFTPH SLC35E1 UBAP1 STAMBPL1 DYNLT1 KIF13A AGFG2 ATP7A KIDINS220 AP2A2 GGA3 LAMTOR3 ARFGEF1 STX10 PPP6C ARPIN-AP3S2 JPH1 KIAA0319L WASHC4 LAMTOR2 CNST VPS45 CPD IGF2R AP1M1 SLC20A2 AP2B1 SACK1B AGFG1 TBC1D5 PRKD3 SCAMP1 ARFGAP1 LAMTOR4 AP1G1 WNK1 AP2A1 TRIP11 AP1B1 TNK1 SLC12A4 MYO10 PIP4K2B REPS1 ECE1 LAMTOR5 ARHGAP21 PPP6R2 VPS28 HEATR5B PIP4K2C PODXL2 PIP4K2A ITSN2 ANKRD28 SMAP1 GGA2 EPS15L1 LAMTOR1 AP1S1 GORAB ITGA6 SMAP2 DYNC2I1 AP4E1 STX6 LRP1 GAK CYLD SCYL2 RELCH GGA1 GOLGA4 TSC1 SEC16A DENND4C PPP6R1 RAB11FIP1 RALGAPA1 LRBA TTC3 PPP2R2A SLC4A7 VPS37A KCTD3 PIK3C2A EPS15 DENND1A CLINT1 RNF214 MADD KIAA1549 CAVIN3 SYNRG KANK1 AGAP1 AGAP3

Column: joces-137-261952-TableS3.xlsx-Tabelle1-Gene_names
Genes (74): SNAPIN SEC23IP UBAP1 RBSN KIFBP PIK3C2B ARHGAP35 ARHGAP23 AP1B1 GOLGA4 DNMBP AP2A2 AP1G1 SNX6 VPS28 ARAP1 SNX1 LAMTOR4 KIF1C PTPN23 EPS15L1 SEC24C SEC24A ECE1 SPART RNF214 AP1M1 LAMTOR1 SCAMP1 MADD MISP SEC24B SESTD1 WASHC4 RUFY1 EPS15 SYNJ1 STX8 SNX2 SNX5 GGA2 PDE4DIP SEC23A SNAP23 CCDC88A VIPAS39 ARL15 TMEM209 BCR KIF13A IGF2R LAMTOR3 VPS45 DENND4C SEC16A RALGAPB AP2B1 STAMBPL1 DYNC1LI2 SCYL2 KANK2 ATXN2 TBC1D5 KIAA0319L ITSN2 SEC23B ARFGAP1 TNS3 NSFL1C STX10 GIT2 GIT1 LAMTOR2 VPS37A

Column: joces-137-261952-TableS4.xlsx-Export_4_measurements-Unnamed_1
Genes (2426): WDR74 TCP1 DENND6A TXN VPS28 C1orf226 GPS2 PWP2 TRIP4 AHCYL1 TMEM33 FAM177A1 GANAB PHRF1 KANK2 CNOT9 FLRT2 MCM7 ATIC FGFRL1 L1CAM USP9X RFC5 CAV2 CSRP2 SLITRK4 KRT18 ASH1L STRN POLA1 EVPL ASAP1 RPS14 FXR2 GOLPH3 FBLL1 CSE1L TPD52L2 CNP PARP1 POM121C SNAP47 LMAN1 IPO9 ITPRID2 SNRNP70 PPA1 LASP1 TASOR RBM28 RAB18 SIRT2 CCT7 DSP SRSF7 ARG1 CELF1 PCCA PPP1CC BRCA1 RABGAP1 NFIB RAB7A EPPK1 TNRC6A DISP1 RPN1 ABRAXAS2 H3-7 LRP6 RAB11FIP5 DOCK11 RUVBL1 EPN2 RPL7 RPL8 PDLIM5 DDB1 FN1 SLC39A10 NUMBL ARL6IP4 LMNA IQGAP1 ERH EIF3M MRPS27 YY1 CCT2 ACIN1 TASOR2 BEGAIN ZCCHC2 APTX GTF3C2 SLC4A2 LUC7L2 POLR2C SNX1 HDAC3 ZNF384 DHCR24 LRP10 TWNK FLVCR1 PRPS1 TTC4 PHF5A CSTF2 FKBP15 SSRP1 HSPA5 LARP7 RPL7L1 CD59 RBM15 CBX5 RRP12 ARHGAP39 GFOD1 NUDC POF1B PLOD3 PRUNE2 NF2 AP4B1 DSC3 ARHGAP1 DDX46 CYB5R3 RFTN1 TTC1 RAB11B YTHDC2 PABPN1 PAF1 TAB3 TMOD3 AP3M1 PKP1 AHCTF1 ARPC2 DHX33 FADS2 SLC38A5 NUDCD2 EXOSC3 CPSF4 ETF1 GOPC WDR7 VPS4B STIM2 TACC2 SLC25A22 MFF ROCK2 DHX15 WDR75 ZFC3H1 BAZ2A SPNS1 TTC9C TADA1 RFC4 ANKRD11 LRPPRC RPS17 STIM1 WASL CLIC1 TCOF1 HCFC1 NEMF SMARCC2 COMT FIP1L1 PKP3 DAB2 GEMIN4 HBS1L TNK1 DNAJB11 LRRC40 TPR RPL7A EZR ZDHHC8 ASPM DIAPH3 FAM111A BCAR3 HAUS1 PLEKHA2 SF1 PARP2 FAM111B THOC6 THOC2 EIF2B4 ZCCHC17 NCAPD2 CAVIN1 SCYL1 TES HPS5 RBBP4 MINK1 RAD21 KIRREL1 PPIH RANGAP1 ANLN NUP205 CAPRIN1 DYNLL1 ZNF280C TAF9B SF3A2 PPP1R15B SRPRA YEATS2 PPP1R13L PSMC3 DRG2 MGA KPNA2 ATP9A VAMP3 HOOK1 TNS3 UBN2 RPSA DDX23 PDXK CENPC ATP6V1E1 PRKCI EIF3J HNRNPL TTK ATP2A2 RPL31 HSPA8 CHD4 NUCLEOLIN FYRD1 RBM14 KIF11 ZZZ3 HELLS USP16 FAM219A SMARCC1 SAP30BP EHD1 SLC30A1 DMD HSP90B1 ANXA7 BCAS2 LAMTOR4 AAK1 CTNNB1 RBM34 ISG20L2 ECE1 CPNE3 INA TMEM43 ZDHHC5 PABPC4 EPHA2 OTUD4 SMARCA2 FBXO45 PXDN MED15 PSMD1 KIFBP USP5 EXOC4 IK ENO1 ELOC BRCC3 PSPC1 PLAA DHX36 CALD1 DCAF7 GEMIN5 TRIP6 SF3A1 ZC3H15 PHIP SLC25A29 LRSAM1 FBXO30 LRP4 DNTTIP1 WDR77 C1orf35 MAT2A MOV10 NRBP1 WDR46 RAP1GAP MFAP1 ILK NKTR GGA1 PAK4 METTL13 SNW1 SF3B3 H1-5 PRDX6 HAL GET3 RNPS1 ADNP COL25A1 PLOD1 TAF10 LPL TPD52 EIF3G TFIP11 ETFA SRSF10 SCYL2 YBX1 PPME1 MCM3AP GLB1 DMAP1 WDR43 SF3B1 RPL23A CABIN1 TPT1 SMC1A CD2AP PPFIBP1 EIF4B TAX1BP1 IPO8 CAP1 BET1L CCDC102A HUWE1 PSIP1 PHGDH ACTN1 EXOSC4 KLHL7 TUBB8 FASN MRPS31 BAZ2B SUPT20H ADD1 OXCT1 DDX6 SLC25A5 CCDC86 WARS1 SLC7A2 PSMC1 HARS1 VCL MSL1 CDC27 MCAM RAB27B AP1G1 TRIM16 PODXL RAB39A ARL1 ACSL3 ITGB1 MICAL3 CCDC47 FAM193A SFN ACTG1 ALDH18A1 ROBO1 YBX3 PPP1CB PEAK1 MBNL1 PSMD5 MRE11 CUL4A TGM2 MEPCE GPS1 PON2 DNM2 CTCF STX6 EIF5B NAP1L1 INPPL1 GATAD2B RPL34 STAMBPL1 PRAG1 PDIA6 PGAM5 TRIM25 SF3A3 RAVER1 YIPF5 TTC17 RHEB CEP97 RSBN1L PDCD6 SLC12A4 PCNT DIAPH1 FARSB ALDH7A1 SCAF11 ATL3 RPS6 USP42 PLIN3 PATJ UPF2 GOLGA2 COPS4 INO80D PRPF31 BICRAL ILF3 DDOST PFAS HEATR1 SAMD11 TOP3B CEPT1 ABCF1 UBXN8 SRP14 AAAS CBX3 PCNA VDAC2 RPL27 RBMX2 BSG GPI TAF12 ZC3H13 ATP6V0D1 TAF7 RUSC2 SLC39A6 PPP2R1A MPHOSPH10 MYO18A THBS1 CACTIN IARS1 PPIE LUC7L PLCB4 JMJD6 LYAR NPM1 RAB5A STARD3 LRRC8A MTR CDC37 MAPRE2 GEMIN7 ADSL MYO10 NCOA7 NSD2 LAMTOR5 CCDC88A RTRAF TPI1 NIPBL TWF2 BRD10 FEN1 PHF10 SUN1 PLD1 HINT1 EFNB2 BUD13 DHX30 RAN PGLS CLCN7 PDE8B TAF1 SMC3 WDR1 SACK1B SMARCD3 PRPF3 HNRNPA3 MCRS1 PSMD7 ING5 IMP4 DPYSL2 RANBP2 AP3D1 NOC4L ANAPC1 PIKFYVE SON SCIN TUBGCP3 PHF14 ATAD5 HIRA KIAA1217 AP3B1 SMC4 APBB1 HEATR5A ARF4 CPSF7 PFKM TNFRSF10A AMIGO2 SEC23A CCDC12 HADHA STRN4 RBM25 CEP350 RBMX LRBA U2AF2 RPTOR NDUFA9 RAB10 NCAPH SFXN1 LARP4B MAGED2 NUP160 CDSN EDIL3 DAXX CDH2 PPIB PPP6R1 RPS8 MPZL1 NONO LSM8 ANKFY1 SMOC1 CDK2 PTPRJ MIDEAS PDIA3 DDX20 ICE2 HSPA4L MYH9 GSPT1 RHOC MAK16 SLC4A7 SWAP70 MSH3 ESRP2 KARS1 SDHA TPX2 STRAP OSBPL9 DAAM1 RPS13 SH3GL1 CHD8 GPATCH4 SNTB2 UBA1 ZMYM1 LMBRD2 STAT3 DDX60L MTREX MAP4 VTA1 RAI14 UBE2I PRMT1 ATP5F1A HSPA4 RRBP1 TCERG1 G6PD CCT3 CARMIL1 DYNC1H1 PSMA1 SPAG5 SNX29 RNH1 SDAD1 KIAA1549 WDR3 VPS45 GLRX3 NOP10 LAS1L AKAP17A FOSL2 CRNKL1 MCM6 PRDX1 TRIO ARPC3 ARFGAP3 RBM27 RAB3GAP1 UBR5 PPIG NKAP MIF NCKIPSD TAGLN2 TRAP1 TNPO1 CTSA ORC3 CCAR1 SAR1A ITGA1 HNRNPK CDC42BPA USO1 DNAJC21 IGF2BP1 KDM3B STT3A SPTLC1 PAWR GOSR1 ARID1B UACA P3H1 CARD6 RPS25 HNRNPA1 GAPDH SNCA SYNJ1 RAB35 ZFR KNOP1 LDLRAP1 RAPGEF6 DHFR DDX21 MIB1 CCPG1 WDR33 TRIM26 VIPAS39 ATP5MG DDX39B WWC2 PBK MON2 DOCK7 RAB34 XPR1 RPL12 RICTOR CAMSAP1 LRPAP1 CLIC4 NAB1 RPRD2 NPR3 PTPN23 YARS1 ATP1A1 EIF3A TLN1 ABLIM1 C1orf198 UTP11 NOC3L SRPK1 AKAP8L TTC3 HSPA9 DDX41 UBAP2L DDX27 PSMD13 RPS9 SLC30A6 BLMH SRSF3 SNRNP40 SPART ATP6V1B2 PSMC4 KDM5A ZNF512B TBCE SLC25A13 SPTAN1 ASCC2 MYBBP1A DVL3 EIF3E GNAI3 DRG1 NXF1 RPL10A DOT1L SFPQ C11orf98 KPNB1 ARL15 MAP7 TDRD3 MAP7D3 HSPB8 KIF13B RABEP1 USP10 DDX39A GAPVD1 SLC35E1 ITGA3 NAV1 SH3PXD2B TMOD2 MED14 GPC1 RP9 DNM1L TEX2 SAFB2 BAZ1B HLA-B RRP1 EPRS1 RAB21 COPG1 AP2A1 HNRNPH1 PDE3A XAB2 HAUS6 AFTPH TPM4 GRWD1 PPP1R12A HIP1 ARFGEF2 FLNB LPCAT1 WASHC4 ASNS NPNT TAF15 SLC3A2 SRP54 S100A11 VDAC1 HNRNPM AGFG1 HTRA1 ROR1 DNAJB1 AFG2B ARHGEF17 AKR1C3 SEC31A H2AC21 LUZP1 HSDL2 HELZ KNL1 PAPSS2 SYMPK PRKACA MCCC2 BAIAP2L1 PSMD2 CTR9 ACTR8 RBM19 UBAC2 CBR1 ATP11C HNRNPF PRKAA1 MORF4L2 PFDN5 RPLP1 TOP2B RPA1 SRM PMVK UBAP2 EEF2 STX8 DCTN1 PRPF4 PDHB BABAM2 VIM NUFIP2 PHLDB1 TBC1D5 CAPG UTP6 XRN1 PDXDC1 HAUS8 PGK1 IFIT5 RPS28 RARS1 MCCC1 FUBP1 AHSA1 KPRP CACNA2D1 GTF3C1 DENND1A SLC7A5 CBS TUBA4A TXNRD1 MED19 RFC2 NUP54 SLC12A7 MYO5A FXR1 TBL3 TENT4A TTN TPCN1 SEC16A HAUS7 ARPC5 GATAD2A HP1BP3 RELL1 BEND3 PELO EDC3 SRRM1 RRP1B RAD23B STX5 PNN NES KIF5B MYPN LTV1 NOL8 PDZD11 RSL1D1 PTBP1 PRPF38A CASP14 ZNF638 RAB5B SNRPD2 PDS5B CAAP1 UNC45A RPS15A AFF4 PHB2 ATXN1L VASP ACTL6A GFPT1 ACTR1A SRRT POLR2L YWHAG ANO6 CHD3 INO80E RASAL2 SKP1 DSTN KIF21A APC PLOD2 SMG7 PODXL2 CCT8 NUP214 SLC22A5 PRKAR2A NECTIN2 ATP2B1 H3C15 STX7 RGPD3 TAF6 KLC2 POGZ SPECC1 RPL23 VANGL1 SHROOM3 SMARCA5 CLK1 IPO5 RPS23 DDX56 CDK12 LGALS7 CDC40 MRPS11 PLEKHA5 PARK7 SRSF9 RPN2 AP2M1 FKBP4 COPE SAFB RACGAP1 UQCRC2 SLC12A6 NSD1 CRYBG3 SVIL SKIC2 NEXN SMARCA1 NSDHL DYNC1LI1 TP53BP1 LDHB SNRPE SRSF8 TNRC6B CYSRT1 AK1 MRPS34 HAT1 PIP4K2C NFIX HDAC2 AUP1 TRIP10 PPIA OSBPL8 FKBP10 RPF2 MLLT10 FCF1 FNBP1L HERC2 NUP107 PKM FRG1 COASY PRPF40A RIF1 THOC5 CEP72 NECTIN3 LSM14B HDAC1 NAMPT SYNE1 RBM8A CDC42 WNK1 SEC24A PSMD11 PRR14L YES1 TACSTD2 LBR DPF2 CSPG4 GIT2 ALPL MYO19 ARHGAP5 IGSF3 CAPZA2 TOP1 PALLD SGO2 RALGAPB SPTBN2 TRIP12 DNAJA2 MYL12A NCOA4 DDX31 SYNRG RPL29 DDX54 VASN NASP RPS3 PRDM10 UCHL5 RUVBL2 CPNE1 ITGA2 RC3H1 LNPEP EFTUD2 AHNAK2 GDI2 RRM1 PTDSS1 TMPO CLU SYTL4 PDS5A URB1 MSN KAT6B RASA3 CTDSP2 EIF3H SRP68 PSMA5 PTBP3 PARP9 CDK13 GNB1 EHBP1L1 AGO2 SART1 CKAP5 SNRPD1 RBM12 COLGALT1 PARD3 HNRNPDL PAICS PAPSS1 UGDH ARPC1B CMPK1 CPSF3 SYNCRIP SH2D4A MYO1C ROR2 THRAP3 TOX4 DOCK9 CYLD H3C1 PSMD12 ADAMTS1 ROBO2 ZYX GART PDCD6IP MCM4 APRT MDC1 HNRNPA0 REPS1 HIVEP1 MRPS12 HSP90AB1 CNOT2 DHX9 SHC1 DSG2 CUX1 FARP1 BOP1 CSNK1A1 PTPN12 CMTR1 FSCN1 LIN54 UNC13D TSPYL2 POLA2 FAU NUP133 PPID BLM RPL36 AGO3 GAS2L3 ARCN1 VTI1B CTPS1 MTHFD1 GEMIN8 RABGEF1 PRRC2A LGALS8 BAZ1A ANXA1 PIK3C2A SRP72 CCDC71 CANX P4HB ERC1 DNTTIP2 RNF214 FHL2 ASCC1 CDC5L ELOA TOM1 CAND1 MATR3 CIP2A RAI1 RPS4X SNAP23 RPL14 LSM12 UPF3B ARAP1 RFC1 GNB2 RAPH1 RPA3 GPATCH1 PFKP SYNM SORBS2 NOP2 BUD31 BAG2 EIF2AK2 GPATCH8 TARS1 NFIC PFDN6 STX10 MAPKAP1 CTNND1 LLPH RAB8A ALYREF AKAP12 KRAS SART3 RAP1A MYO6 ECD MRPS5 HSPD1 HAUS2 ADAR DDX55 UGP2 SCAMP3 R3HCC1L CHMP4B RPL28 PDCD5 SNRPA THOC7 PSMD14 NPC1 SEC61A1 DPYSL3 ZMYND11 CCDC137 MLF2 THUMPD3 STAU2 ARPC1A WASHC2C NUMA1 ILF2 CRTAP DBT EPB41L2 UBTF GTF3C3 HNRNPH2 HSP90AA1 GNL1 RPAP1 POLR2A GTPBP4 DDX5 PLEC SPRYD3 ABCC1 CEP152 FAM120A GTPBP6 ZNF281 UTP18 GTF3C4 PPP2R2A CALR CIT DCD RBM39 SUN2 ZNF106 PRPF8 AP4M1 PRR12 RPS2 HYOU1 LARP4 RIOK1 POLR2E SFSWAP PHF2 TUFM LRCH1 ACTBL2 GNL2 CHORDC1 SRSF11 LRP8 CALU SMARCD2 RPL30 REPS2 NOSIP LENG8 DHX8 DTX3L BICRA RPL18 RPL22 KPNA6 PIK3R4 ATP6V1A SMARCB1 ZNF846 PYGL TEX10 YTHDC1 LIMCH1 ATP5F1B SLC38A2 TUBB6 MORF4L1 DSC1 RPL32 OCRL C5orf24 CAST RRS1 DPM1 PUM2 RPS7 ZNF609 TJP2 RCC1 RPLP0 KRR1 YWHAB PIP4K2A MACROH2A1 CPNE8 INTS13 TGFBI PRRC2B AGFG2 ZNF148 EDF1 HNRNPC AFF1 NSD3 CDK6 CNOT12 TOE1 TLE3 PKN1 WIPI2 RALY BAIAP2 SACK1H TOPORS TMF1 KIF14 BCOR TOP2A RPS18 ABCD3 DOCK10 SF3B4 TXNL1 PHF6 SNIP1 UBAP1 TECR RPS16 RRP15 EIF4E SYNPO RHOA SERPINB5 AP4E1 LMNB1 NAP1L4 NUP155 POLR2B ARGLU1 TOMM34 USP14 SFXN3 SLC25A11 PBRM1 MARVELD2 SUPT16H FMR1 MYO1E PHACTR4 SLTM RTN3 COBL CACYBP HSBP1 RRP8 SUGT1 ARHGDIA MTA3 DPY30 NBAS PRDX2 EXOSC2 DNAAF10 JUNB CDC73 CD44 SPTBN1 PACSIN3 NOL9 DSG1 UIMC1 SHMT2 DDX17 ANKLE2 HNRNPD EIF4A1 NUDCD3 TUBA1B PUM3 MARK2 ARHGEF7 GORASP2 ARFGAP1 CIAPIN1 BIN1 MADD CCNT1 GMPS PABPC1 EHBP1 KLC1 CTNNA1 PLEKHH3 ASCC3 GFOD2 AP3S1 GALNT2 AGAP1 PPL FAM219B ACTB UTP14A EIF4G1 NOP56 PRP4K TRIP11 CTSD PDLIM7 VARS1 PLXNA1 SNX9 RAB1A CALML5 CAPN2 NUDT21 MAGOHB CWC15 NCAPG SDCBP ATP5F1C TCF12 ENAH BAG3 RPL10 HSPB1 RHOG DIDO1 PGD MTA2 PSMA4 HIP1R CDC42EP1 CHLSN HEATR5B JPT1 SRSF4 P3H3 TSR1 RNF121 SSB EEF1D TUBA1C AHNAK LIMA1 PUF60 TXNDC5 TAOK1 RPS3A EIF4E2 PLCB3 TWF1 MTHFD1L KTN1 SLC38A1 OSBPL11 BMP2K SURF4 MED1 SPATA2 PLA2G4A FBXO28 DIS3 RCN1 AGAP3 RSF1 RC3H2 ARHGEF10 AURKAIP1 ISG15 NFRKB NEK9 PHETA2 DVL2 KIAA1671 ACACA MECP2 TAF6L HAUS5 ALMS1 ABCE1 POLR2K FTSJ3 POLR1G BASP1 RALA NEK7 ASPH HNRNPH3 RANBP1 KRT19 ARFIP1 ACACB HMMR CHAF1B BOD1L1 TNRC18 FNDC3A LARP1 SERPINB4 KMT2A C1QBP CHAF1A NAA40 MBD2 GAR1 MYCBP2 CLTC NOLC1 DDX42 CPSF2 REXO4 KDM1B TUB CLASP2 GPRIN1 FERMT2 KCTD3 N4BP2 LRP5 ERBB2 U2SURP SREK1IP1 ARHGEF2 NOL6 GSTP1 ITCH LIMD1 SPAG1 SCAF1 RCC2 SLCO4A1 WDR81 ARHGAP29 PEG10 PRRC2C MCRIP2 SUGP2 RBM22 PDE4D CNPY2 CAPN1 NCBP1 KRI1 EPS15 SMC2 RPL37A LRIF1 KPNA4 PNISR CUEDC1 ZNF770 USP36 ANKRD44 PXN MYO1B RPL21 GIGYF2 ITGA5 AIMP1 RPL4 GCN1 LGALS3 CETN2 GSE1 LSG1 EIF4ENIF1 EXOSC1 HSD17B4 GIGYF1 SPEN GPRC5A PAN3 ABCF2 RRP7A WDR70 TRA2A SUZ12 EIF3I PSMC5 NUP153 CDC42BPB ACLY NDC1 SNX6 TPM1 SELENOI DBN1 SERBP1 BANF1 PLEKHG3 AP1M1 CPSF6 STOM DCTN2 AKAP13 MTDH SF3B6 COL5A1 GOLGB1 PLS3 CXADR TBC1D2 PRDX4 GTF3C5 PUM1 CRTC3 TNK2 TAF4 USP7 CAPZB TBC1D10B FAF2 ATP13A3 GTF2I TSG101 GLS XRCC5 TFPT EIF3L DNAJC7 RBM17 AP2S1 PPP1R10 BUB1B RAB9A PEX5 SPRR2D ALDOA SPAG9 AKR1C2 TMEM131 S100A6 ITPR1 SNX12 SUMF2 AFG2A KIAA0319L GOLGA4 ITGB8 SNU13 SLC39A14 KANK1 CAMSAP2 SH3D19 MPRIP SGF29 RPA2 ALG1 ALDH3A2 KPNA3 RPL19 IMPDH2 MBD3 PSMG2 TADA3 NUP62 PRDX5 MB21D2 EBNA1BP2 MTA1 CKAP4 POP1 MYH10 TSPYL1 GULP1 SYNJ2 MPHOSPH8 STUB1 DBNL ADCY9 WIPF1 ATAD2 ITGA6 MAPRE1 KHSRP EP400 FAT4 DYNC2I1 NCLN FUBP3 MYOF MCM5 IGBP1 CAT VDAC3 UBR4 ANXA5 UTP15 SLC6A9 PDAP1 SQSTM1 ANKRD40 PPP1R18 H1-10 EIF2A RAB5C LMO7 HMGXB4 SMAP2 ZC3H7A HAX1 MAP4K4 LUC7L3 RPL27A NSF IARS2 CNTLN LAMTOR3 HEG1 RAB14 PCGF6 JUP ANXA6 INF2 RPAP3 PPP6R2 PAK1IP1 CSDE1 CEP170 ELP3 YTHDF3 RPL6 LDHA NUP98 DNAJB6 SNRPD3 SCAMP1 SLK SLC16A1 BIRC6 CENPV TRIM32 MPND NIP7 NOL12 EMD DEK PCDH7 EIF2S1 SLC7A11 CTTNBP2NL RPS15 CHD6 TANC1 NARS1 ANKRD12 UTP23 AP2B1 CENPF ECT2 EHD2 UMPS MRPS9 PLRG1 SRPK2 ARFGEF1 YKT6 NT5E CHERP PSMA2 NAA15 KHDRBS1 U2AF1 MIA3 LGALS1 NOP58 MKI67 IST1 NSA2 DHX38 SEC23IP ACTR3 CNDP2 ATXN10 RSRC1 ARFIP2 MCM3 STAT1 DCLRE1A RALBP1 NOTCH2 FLOT1 RPS6KA3 SMARCD1 CAPNS1 ABCF3 CRYAB WDR12 COPA UBN1 BST2 STEAP3 DHX29 ANKHD1-EIF4EBP3 S100A4 CDCA2 FBL ACO1 PRPF38B BET1 RPF1 SLC39A7 SF3B2 GIT1 EXOC7 KIF4A METAP2 PCM1 GNAI2 H4C1 PALS1 PI4K2B RIC1 MYL9 SUMO1 FCHSD2 ZCCHC4 MEAF6 ARID1A MAP1B KIF23 CACHD1 PES1 MYL6 SGO1 UBXN1 SIN3A RAB3IL1 TMEM237 ARF5 CSRP1 HSPH1 BRIX1 TRIM27 UTP4 TAF2 HSD17B10 SIPA1L1 DMXL1 ALDH1B1 PFKL DST VIRMA SEC24C DNAJC13 SCFD1 TTLL12 BMS1 EIF3F RBBP7 YWHAQ DDX1 SRCAP GTPBP1 NDFIP1 EIF4A3 CEBPZ BRD1 GCC2 ITGB5 RPLP2 ATAD3A XPC BCL7B SEC13 FLNA AP2A2 DKC1 STK24 SLC20A2 EDC4 NAF1 TSC1 PSMA7 NECAP1 STON2 DIMT1 WTAP CC2D1A TPM3 VPS37A AARS1 NKRF POLR1H RSBN1 DHX16 NCOR2 TBL1XR1 NUP50 PALMD EIF3B AXL TRMT112 MAP2K3 SLAIN2 ANKH EPS15L1 AZGP1 STRBP GRB10 DHX57 SRPRB POLR1C MCM2 DNAJB4 PRRC1 LRP1 ZNF598 CHD7 MAP2K1 STX4 TMEM165 NBR1 EIF5 DHX37 EEF1B2 SRSF5 MRC2 KIAA0930 ZFYVE16 LRRC59 TAOK2 COPB1 ANKRD52 NOB1 CCAR2 RABL6 SNX3 CCT4 PSME3 CEP43 MACF1 RTCB KPNA1 LARS1 DAG1 SERPINB12 BCL7C APBB2 RPL15 ANKRD28 PKP4 SMARCE1 MAP2K2 NNT SRSF6 SBDS FNDC3B XPO1 RBMXL1 RING1 GEMIN6 CYFIP1 RPL13 ZBTB11 PCCB PIMREG TUBB4B LDLR PRMT5 STT3B PFDN2 TNC SLC25A6 FUS NUDT5 ITGAV DOCK5 MYL6B RPS12 YTHDF1 COG1 CBX1 PPP6R3 BCAR1 NOTCH3 ZC3H14 NGDN NIFK MRPS22 SURF6 TBK1 CFL1 NAT10 RUFY1 PRDM11 CHD1 ANTXR1 NAA50 PRCC NDRG1 HNRNPUL1 DNAJA1 RNF2 SF3B5 NQO1 NCOR1 PSMC6 PRPF6 SLC25A10 CSTF2T DCAF13 NACA DLG5 CPEB4 CCN1 AP1B1 LGR4 FCHO2 DNAJA3 RPS5 G3BP2 RSL24D1 SEC24B ABCC5 PTGES3 STK3 LYPLA2 TMEM132A MYL12B GCLM TRIP13 RACK1 NR3C1 PAK2 ZC3H18 TNS2 EEF1G EPB41L4B CRIP2 CNOT1 SND1 YLPM1 AKAP8 SLC25A3 PARP4 TYMS ZCCHC14 HACL2 RAD50 CHD2 NOSTRIN COIL GBE1 G3BP1 WDR36 CPS1 MMS19 RELCH GIPC1 PPP6C DDX47 UPF1 SYNE2 ACTN4 MECOM FBRSL1 NOP16 YWHAZ SLC2A1 DDX10 H1-4 ANAPC5 NUP85 STAM ZNF512 HAUS3 MVP EIF3D ARPC5L SLC27A4 ERBIN ANKHD1 PRKDC INO80 GRSF1 GAK TAF3 SERPINH1 COPZ1 CDC123 PRDM2 RPS20 TP53BP2 ATXN2L BCR CLK2 SYAP1 CIRSR PALM2AKAP2 ARF1 CLINT1 TTF2 ANKRD17 NOL10 TANK TUBB TRA2B THOC1 H1-0 SNRNP200 RPL35 VCP OXSR1 RRM2 PSMB2 TRIM33 RPL35A TAGLN ARFGAP2 SRRM2 IGF2R LRRC47 EIF4H HNRNPAB ADAMTS15 PCBP1 PA2G4 CCDC80 AHCY BZW2 CD109 ARHGAP35 RAB11FIP1 RBMS3 KIDINS220 PIH1D1 ACTA2 ARHGAP17 PRKAR1A GNL3 RPL9 HMG20A MET NUBP2 POLR2H KCTD12 KLHL13 RPL38 CWC22 USP33 CTTN SLITRK5 GNAS SNRPA1 MVB12A HNRNPU COPB2 VPS33B USP6NL NMD3 MRTO4 IFNGR1 CIC CCT5 FLII TCF20 RAB32 POLD1 IMP3 GLYR1 CCT6A ARHGEF1 H1-3 NOC2L PDCD11 RPRD1B TAB2 NOL7 FARSA ZNF326 SMG5 HNRNPR CEMIP2 IRS2 URI1 YWHAE ATP7A POLR1E DERL1 YAP1 SLC12A2 MTRR AP1G2 JMJD1C EPN1 DDX24 UBE2M NECAP2 MYO5C RBMS1 FLOT2 NSUN2 KIF13A S100A9 RAB27A CAPZA1 TRMT10C PACS1 GNAI1 PPIP5K2 DDX50 TRPM7 ESYT1 RPS27L TMOD1 SRSF1 TAF9 NIBAN2 PHF12 AIP SAP18 RAB3GAP2 PTPRF RPL3 BPTF EIF2S2 OGT SP110 PSMD3 ARID2 USP15 R3HDM1 SNAP29 PTMS PRPF19 SMAP1 NHP2 SNRPF RPS27 PPIL1 CPSF1 EIF6 ELAVL1 RPS11 CAV1 ATP2C1 YTHDF2 MTMR2 ABRAXAS1 TACC1 HLA-A RPL24 PLK1 MSH2 PSMC2 GGA3 BRD9 SLC6A8 NUMB AKAP1 UTP20 CWC27 SH3BP4 WNK2 PICALM PKN2 VLDLR OTUB1 HTATIP2 BLTP3B TAF5 RPL5 EIF2B3 SLU7 RBMS2 CNN2 EXOSC10 ESYT2 NAA10 NMT1 CORO1B ARMCX5 MTFR1L PIK3C2B LONP1 CTSC DDX18 LRRFIP1 CALCOCO2 RAB11FIP2 RECQL DARS1 ARHGAP21 PHF3 XRCC6 NOS1AP PSMD6 POLR1B LYSMD2 SHTN1 STMN1 SLC16A3 CPD YWHAH RPL11 BUB3 H1-1 ANGEL1 IFI16 STXBP1 FHIP1A TAB1 DENND4C LRCH3 H1-2 ACTR2 RAE1 IPO7 CDKN2A RPP30 GOLGA3 DDX52 PHB1 AQR NUP93 DEPDC7 APPL1 CEP85 FAM114A2 PFN1 TEPSIN NOP53 NRDE2 ATRX RPL18A POLR1A CAD FABP5 PAXBP1 CRIP1 SREK1 LPP RRP9 GEMIN2 GSN CDV3 IGF2BP3 GNS EPB41L1 AHDC1 STIP1 ACOT9 CORO1C BRD7 SLC1A5 MAP1A PRKD3 PEX14 PARVA BCLAF1 NUP88 GLMN GGA2 MISP LIMS1 TBC1D15 PCNX3 AIMP2 RBBP6 SEC22B ITSN1 ZC3HAV1 XRN2 MYH14 TFRC AKAP10 POTEJ SLC7A1 RBM10 RCL1 NUP188 TRIM28 QSER1 TNPO3 PPFIA1 AKR1C1 SRSF2 BZW1 ICE1 MYL1 COX11 TGFB1I1 RALGAPA1 PATL1 CSNK2A2 PRKRA AGPS THOC3 EHD4 TTF1 CKB ATG9A SPATS2L RTN4 SMCHD1 TJP1 NHERF1 ELP1 CHAMP1 PCBP2 LAMTOR1 HMGA1 ITSN2 ATXN2 PC HADHB EGFR TKT MCU PRKCA TPM2 HDLBP POLR1F VAMP7 DCBLD1 NCK1 LAMTOR2 BBX KIF22 RNPC3 NOL11 AFAP1 TGM3 SDC2 RPS24 RAP1B MED17 EIF4G2 PDLIM1 PPHLN1 UBR1 GRAMD2B DNMBP SNRPC STXBP3

Column: joces-137-261952-TableS5.xlsx-AP1_possible_cargo-Gene_names_AP1
Genes (73): ZDHHC5 NPC1 TFRC FAT4 ABCC5 SLC38A2 PODXL STARD3 SLC12A6 KIDINS220 CXADR XPR1 SLC35E1 LGR4 RELL1 NECTIN3 LDLR RTN3 TNFRSF10A LMBRD2 ECE1 LRP10 LRP1 IGF2R EPHA2 SLC12A2 ITGA6 HLA-A SLC7A5 EGFR ROBO1 SLC4A7 ATP6V0D1 SLC20A2 ATP2C1 MRC2 MYOF SLC39A14 HEG1 ATP7A KIAA0319L ROR2 SLC12A4 VLDLR SLCO4A1 PCDH7 ITGA5 TRPM7 MARVELD2 SLC4A2 SLC38A1 ATP9A AXL SLC7A1 STEAP3 FGFRL1 CLCN7 CPD MCAM RNF121 LNPEP ATP13A3 ITGB1 SLC30A1 ATP2B1 KIRREL1 NPR3 SCAMP3 CEMIP2 ATP11C SLC12A7 STIM1 ANKH

Column: joces-137-261952-TableS5.xlsx-AP1_possible_interactors-Gene_names_AP1
Genes (124): PIK3C2A KIF11 HEATR5A APBB2 AP2S1 BRD1 SMAP1 AP1M1 STX10 EHBP1 GOLPH3 GORASP2 PICALM RELCH YKT6 PI4K2B NECAP2 PIKFYVE FERMT2 CLTC SEC22B USP33 HPS5 AP1G1 DENND4C AP4B1 ARFGEF1 REPS1 SNAP29 SYAP1 VTI1B GGA1 DENND6A USP6NL SNX1 SCAMP1 SCYL1 NECAP1 ATP6V1E1 GOLGA3 ARL15 RALBP1 TTK DCBLD1 PLD1 HEATR5B GGA3 VPS33B GAK ZFYVE16 BET1 VPS45 VAMP3 GOSR1 SNAP47 PHETA2 RAB11FIP1 BLTP3B SNX9 VAMP7 ITSN1 RABGEF1 RAB11FIP2 CAV1 GGA2 AGFG2 GOLGB1 STX6 CHMP4B RABEP1 SNAP23 TBC1D10B CAST STAM TRIP11 RABGAP1 ARFIP1 SNX3 RAB11FIP5 CAV2 CAMSAP2 OCRL DYNC1LI1 AP3S1 ITSN2 GOLGA4 STX8 PDXDC1 GCC2 AGFG1 DAB2 ANKFY1 ARFGEF2 AP4E1 SCYL2 SMAP2 RAP1GAP KIF13A AP2B1 GOPC AP1B1 SLK ARFIP2 STAMBPL1 TBC1D5 LRP8 EPS15 KIF22 ARFGAP3 EPS15L1 RAB11B AAK1 ARFGAP1 LRBA AP1G2 CLINT1 KTN1 BET1L MON2 SCFD1 STX7 EHBP1L1 GOLGA2 AP2A2
